Paper: PMC5766993
Gene lists read by software from the paper's tables and supplementary files (Rummagene). Names were converted to human gene symbols, whatever the organism studied; row order is not kept.

Column: 12885_2017_3930_MOESM1_ESM.docx-1-Unnamed_1
Caption: represents miR-200a-5p in the current study. Transfection of siRNA were same as previously described [**1**]  List of primer and siRNA sequences. Table S2: Intersection between predict target of miR-200a and p53 family binding partner. (DOCX 17 kb)
Genes (15): CDC14A, CDC42, HIPK2, HNRNPAB, KPNA4, NFYB, PTEN, RYBP, SIRT1, TFAP2A, TFAP2C, THRB, TP53INP1, YAP1, ZNF148
